Paper: PMC9490320
Gene lists read by software from the paper's tables and supplementary files (Rummagene). Names were converted to human gene symbols, whatever the organism studied; row order is not kept.

Column: Table_3.DOCX-0-Nearby_gene
Caption: association. Using the same approach, we identified genetically predicted HL-associated SNPs as instrumental variables (**Supplementary Table 3**)  Click here for additional data file
Genes (21): EYA4, TBC1D22B, CRIP3, SYNJ2, MMP2, CCDC68, GRB10, NID2, PHLDB1, CLRN2, TMEM207, CTBP2, TRIOBP, TYR, LMX1A, ARHGEF28, TUB, TMEM213, AGO2, TMPRSS9, KLHDC7B

Column: Table_2.DOCX-0-Nearby_gene
Caption: the alleles were coordinated based on matching to ensure independence. We identified FI-associated SNPs (**Supplementary Table 2**)  Click here for additional data file
Genes (9): HLA-DQB1, NCAM1, SYT14, FOXP2, LRPPRC, REEP4, HTT, NLGN1, ANK3
